Paper: PMC4441472
Gene lists read by software from the paper's tables and supplementary files (Rummagene). Names were converted to human gene symbols, whatever the organism studied; row order is not kept.

Column: pone.0126736.s008.xlsx-distant_species_set-Gene_ID; pone.0126736.s007.xlsx-distant_species_set-Gene_ID
Caption: unreliable alignments. Details of the positive genes filtered by SP scoring are shown in **S7 Table**  Positive genes filtered by SP scoring.(XLSX)  Click here for additional data file
Genes (410): ADGRG1, HHIPL2, GLIS3, DNAH1, AGL, CCDC88A, DYNC1H1, DMXL1, SLC44A2, GUCY2C, LTBP2, RIF1, SLCO4C1, ERCC6L2, SLC9A8, SDHAF3, TRPM7, SACM1L, HSPA4L, ZFHX3, GLG1, ABCA3, PDE10A, GIGYF1, SI, EFR3B, XRN1, FLRT1, STXBP3, MEF2D, SPTBN2, IDE, GPR142, VPS33A, SOX17, ATP8B2, WNT5B, INSRR, RMC1, EFR3A, LCORL, POT1, SH3PXD2B, KIF26B, PLEKHH2, DNER, ATAD2, PDIK1L, GCG, SWI5, LYPD6, MGST2, P3H1, DENND6A, ROBO1, IDH2, IPO4, CARMIL3, SDF2L1, FAM193A, SNX5, NCF1, APOH, SLC14A2, ZFYVE26, MORC2, TBC1D13, SYS1, CDC14A, CCNO, RGS7, COL6A2, ATP8A2, STK31, SLC66A1, FBXO47, RBFOX2, TF, RRM2, LGALS7, RAD54L2, SLC25A51, TMEM198, ABCB5, CLCA4, PTBP2, POU6F1, ANKHD1, TCERG1, CSTF3, LACTB2, SCNN1A, GORASP1, CPPED1, SNX25, RAB44, TKT, SERPINA1, FKBP5, NID2, COL4A1, MED24, GPBP1, MYRF, CIDEA, CCDC172, COL24A1, CDH1, GLIPR1, MRPS15, HORMAD1, SLC46A1, SNRNP200, SLC23A1, NCF4, DENND4A, MYL11, SLC23A2, GIT2, WIPI2, MAPKAPK5, ABLIM1, DDX54, ANPEP, ANXA4, TTYH2, ARPC3, COL23A1, MYO1A, HHEX, ETV4, NCCRP1, CDK17, FAH, ADCY7, BCL2L14, GDPD4, RAVER1, IP6K3, PDE9A, SLC1A7, EYA1, PLA1A, WDR72, ANO6, CHRNA2, AGBL5, CTBP2, PCGF6, TBCK, ICAM5, YEATS2, ARNT2, MZF1, FMNL3, CMTM6, NIPSNAP2, POR, NLN, EPX, DHDH, PLAA, PFDN4, FSD2, KNTC1, ATM, HPS1, BPIFB4, ANXA6, TAF10, ADAMTS16, MPO, DOK2, CAPN9, RPRD2, ABCF1, DUSP16, EFNB1, ATP6V1H, HDC, BICD2, ABHD3, TRHDE, CCDC97, PLCB4, CTTNBP2, CAMKK2, FKBP4, KCNH4, CLCN2, EDC4, ADCY10, UBE2T, NSFL1C, ITGA1, NUP188, GTPBP4, SOS1, BRIP1, NXN, LIPK, FYN, DUOX2, TTC29, LAMC1, ITIH3, SHCBP1L, ZDHHC18, OGFOD1, ELOVL6, SMG8, CAD, TRIB2, ATPSCKMT, BRD3, GALK2, PRLR, FLII, LCP2, MATN2, SLC36A1, RIC8B, ATF7IP, ALB, CAMKV, MTF1, E4F1, DEPDC1, NOPCHAP1, FADS1, CGA, SYNGR4, HSPA4, TTC27, CHD1L, PROM1, MYLIP, ZNF236, SENP6, FBXO4, LMF2, CYP4X1, TCEAL8, CBR1, WAC, CBX7, KIF5A, PLPPR4, IKZF4, AGAP2, NUDT6, NCKAP5, KIF13A, TMEM215, PADI3, ACOT12, OR5AR1, AMPD3, FLNC, KCNH3, VEZF1, CAPS2, LGALS4, SLC4A1, TRIM67, SMC4, CHRNG, SOX2, EIF2B1, THOC2, BIRC6, UPF3B, RSRC2, SLC22A5, HP, HNRNPUL2, KIF18A, PYCARD, U2SURP, PPIL6, TSPAN13, DNASE2, SCN10A, FFAR3, GOLGA3, PAPLN, NSUN3, GULP1, CCM2, BIRC2, ENTPD7, TUBGCP3, IFT74, DYNC1LI2, DBH, ORC2, MYBPC3, SLC12A4, GALE, ATP6V1A, SNX15, RETSAT, INVS, NCAM1, ASIC4, PRPF40A, INTS14, C8A, CFP, WDR43, BARHL2, MRE11, MYO18A, OR4A47, SOX6, BRD7, PHF14, NOS1AP, SCUBE1, TMEM184B, PPFIA1, HMMR, BET1, CDH5, SMARCE1, SERPINE1, TGFBRAP1, CEBPZ, GZF1, CTPS2, SHTN1, THNSL2, TNS3, SCAF8, FEZ2, KCNK6, TERF2, EPB42, PACS2, RUSF1, FAR1, DNM2, RHBDF2, DMTN, ABCB7, TOMM6, PSMD14, LRPPRC, PITPNA, CDH12, SEPTIN12, MTMR3, ZFAND1, REXO5, FSTL4, NEK7, ITGA4, ITGB4, TC2N, STX1A, STXBP2, ATP8B4, SLC6A19, TPH2, AFG3L2, HECW1, TMEM184C, PUM3, CPEB4, AMFR, SLC19A1, CCDC38, PLSCR3, TMPRSS11D, KIAA0319, LATS1, RRP8, SSUH2, PCLO, YIPF3, EYA4, TNFRSF21, SLC29A3, MFSD8, BPTF, OTUD4, HMGXB3, HOXC11, USP45, MGAT4A, ZC3H18, COL3A1, ADAMTS19, ZBTB41, TKFC, EFHC2, SPNS1, COL6A1, CDH23, PAM, TPP2, STRN3, AGTPBP1, CIITA, YES1, PLEK, ELMOD1, PELI3, CABIN1, SYNC

Column: pone.0126736.s008.xlsx-distant_species_set-Gene_Symbol; pone.0126736.s007.xlsx-distant_species_set-Gene_Symbol
Caption: unreliable alignments. Details of the positive genes filtered by SP scoring are shown in **S7 Table**  Positive genes filtered by SP scoring.(XLSX)  Click here for additional data file
Genes (411): TNS3, LATS1, RIC8B, HORMAD1, SNX15, LTBP2, ANPEP, PAM, RRP8, MZF1, CABIN1, THNSL2, CDH12, PPIL6, EYA4, TNFRSF21, TUBGCP3, AMPD3, MYRF, PLSCR3, KCNK6, BIRC2, DEPDC1, SNRNP200, SERPINA1, DYNC1H1, DNASE2, ATP8B2, CTBP2, UPF3B, ABLIM1, CBR1, CPPED1, HHIPL2, CAMKK2, GIGYF1, VEZF1, POU6F1, POR, ENTPD7, LIPK, ANO6, MGAT4A, ABCF1, RRM2, KIF13A, SRGAP2, GZF1, GCG, BICD2, CCDC172, TMPRSS11D, LGALS7, RAB44, ATPSCKMT, ABHD3, LACTB2, ROBO1, PLEKHH2, BRD3, RAVER1, CAD, CAPN9, TAF10, FYN, TCEAL8, HOXC11, CMTM6, RPRD2, GALK2, ABCB7, CCNO, ITGB4, SOS1, HHEX, FKBP4, DHX16, IPO4, ZC3H18, CAPS2, IP6K3, PITPNA, UBE2T, ICAM5, SLC23A1, PHF14, EYA1, DYNC1LI2, INSRR, BRIP1, ZBTB41, SLC36A1, CHD1L, AGBL5, SCAF8, ATP6V1A, ADCY10, FBXO4, PCLO, MGST2, APOH, GLIS3, VPS33A, ATM, PLAA, CDK17, AMFR, PSMD14, PYCARD, SYS1, SLC44A2, TTYH2, BCL2L14, GDPD4, SH3PXD2B, SDHAF3, KIAA0319, TMEM184C, DOK2, DMXL1, ELOVL6, DBH, YEATS2, DDX54, NID2, SMG8, SLC29A3, SMC4, GUCY2C, PRLR, SYNC, ATP8A2, ZFHX3, MTMR3, STXBP2, SCNN1A, TC2N, RMC1, KIF18A, NUP188, RETSAT, SCUBE1, HMGXB3, CGA, DENND6A, CTPS2, SACM1L, SNX25, PDE10A, GLG1, SDF2L1, PPFIA1, XRN1, MYBPC3, PFDN4, ASIC4, ARPC3, IDE, ZNF236, HDC, ZFYVE26, SYNGR4, TRIM67, PPP4R3B, SLC19A1, ERCC6L2, OR5AR1, COL24A1, ZFAND1, CDH23, EFNB1, NCAM1, ATP8B4, EFHC2, ITGA1, TKT, AFG3L2, ADAMTS16, EPX, ANKHD1, POT1, RBFOX2, SLC25A51, LAMC1, CFP, FAM193A, SENP6, NOPCHAP1, MTF1, SOX6, CDH1, DMTN, CDH5, ATF7IP, COL3A1, TERF2, LGALS4, MRE11, KCNH4, FBXO47, SLC46A1, EFR3B, ADCY7, GTPBP4, PTBP2, NUDT6, DNM2, NCF1, GULP1, EPB42, PLCB4, SOX2, ADGRG1, LRPPRC, PDIK1L, CEBPZ, SNX5, LYPD6, FADS1, SLC6A19, BIRC6, CBX7, TPH2, P3H1, STXBP3, TGFBRAP1, HSPA4, COL6A1, INTS14, SHCBP1L, RGS7, ITGA4, MATN2, PACS2, SPTBN2, WAC, SLC23A2, CLCN2, MYL11, U2SURP, TRIB2, DNAH1, HP, ELMOD1, NEK7, CCM2, GPR142, PLA1A, CLCA4, SSUH2, CHRNG, PDE9A, BRD7, STK31, SERPINE1, LCORL, FFAR3, MFSD8, CCDC88A, ACOT12, TPP2, YIPF3, ETV4, TBCK, DNER, RUSF1, PUM3, COL6A2, EIF2B1, SMARCE1, FLII, GORASP1, SLC9A8, IFT74, PAPLN, LCP2, CYP4X1, CHRNA2, SLC4A1, NLN, CPEB4, OR4A47, SLCO4C1, GLIPR1, FLRT1, TRHDE, AGAP2, ZDHHC18, NCF4, NCCRP1, FSTL4, E4F1, SI, BPIFB4, NOS1AP, TOMM6, TMEM198, CCDC97, KNTC1, FKBP5, IKZF4, FSD2, ABCB5, MYO18A, MPO, SLC14A2, BARHL2, TTC29, CAMKV, MYLIP, SHTN1, DUOX2, NSFL1C, HPS1, HMMR, HSPA4L, RIF1, ITIH3, WNT5B, USP45, CIDEA, GIT2, TSPAN13, FMNL3, PCGF6, ALB, THOC2, MED24, TBC1D13, INVS, FAH, SLC66A1, NIPSNAP2, SOX17, ATAD2, NXN, PADI3, ADAMTS19, TMEM184B, TMEM215, DUSP16, TTC27, CTTNBP2, EFR3A, SLC1A7, AGL, COL4A1, RAD54L2, OGFOD1, DHDH, PROM1, DENND4A, STRN3, GOLGA3, C8A, CCDC38, RHBDF2, EDC4, MAPKAPK5, GPBP1, STX1A, TF, WDR43, NSUN3, CARMIL3, HECW1, CSTF3, FEZ2, SCN10A, LMF2, KIF5A, NCKAP5, COL23A1, ORC2, KCNH3, TRIM10, ABCA3, YES1, PELI3, OTUD4, WDR72, PLEK, TKFC, SLC22A5, KIF26B, BET1, BPTF, IDH2, ATP6V1H, CDC14A, CIITA, PRPF40A, AGTPBP1, GALE, TCERG1, SLC12A4, RSRC2, ARNT2, HNRNPUL2, TRPM7, MORC2, ANXA4, FLNC, ANXA6, WIPI2, FAR1, MEF2D, SPNS1, MYO1A, MRPS15, SWI5

Column: pone.0126736.s008.xlsx-close_species_set-Gene_ID; pone.0126736.s007.xlsx-close_species_set-Gene_ID
Caption: unreliable alignments. Details of the positive genes filtered by SP scoring are shown in **S7 Table**  Positive genes filtered by SP scoring.(XLSX)  Click here for additional data file
Genes (594): TPCN1, TMEM94, NUP205, TBC1D24, SASH3, WDR45, UPF3B, HMGXB3, MED24, CHRNA2, SLC43A2, CENPI, WDR64, ARG2, RAD54L2, TCIRG1, ARHGAP12, CNGA4, KIF18A, PPFIA1, CAMKK2, COL23A1, NLN, TRIM34, FGD5, KIF13A, MEF2D, VCL, VAMP3, GLP1R, AMZ1, MLIP, NTRK1, SMG1, SEMA4G, COL1A1, MYO15A, TYMS, SLC44A1, RASGEF1A, UIMC1, TBCK, CARHSP1, SDHAF3, CHRNA1, ABCC2, MAPK3, SLC12A4, SYNC, PMFBP1, MS4A12, SDF2L1, THUMPD1, RHBDF2, OSBPL6, GIT2, NCF4, FKBP4, FOXP2, GARIN2, ITGB4, PTPN6, ITGA4, THOC2, UCKL1, BEND2, ITGA1, SELENON, AFG3L2, CATSPERG, HR, PLEKHH2, OGDH, CDK5R1, TRA2A, ADAMTS18, SMARCAD1, ALAS1, STK10, KCTD2, TRMT2A, SMAP1, ZNF324, IDH3B, ZSWIM5, ATXN2L, WDR24, CT55, LPIN3, PPM1D, BAIAP3, RASIP1, PUM3, SCN10A, EFR3A, DGAT2, MUC7, HIP1R, MBTPS1, SSB, STAB2, BICD2, FER, ANK2, ZMYM2, ZC3H12A, TGFBRAP1, PLAA, KLHL12, GPA33, SLC23A1, FLNC, ZNF283, KLHL14, TRPM5, RBM47, INTS14, SLC9A8, A2ML1, CHRNG, LCP2, BRAP, GJA9, TCERG1, LMNTD2, EYA1, PTGIR, SLC6A6, PDE9A, CREBRF, KATNAL1, RPRD2, THNSL2, PUSL1, WIPI2, STXBP2, CHST6, SGK3, ATG16L1, AGAP2, PLIN4, TADA1, AGTPBP1, RAB11FIP5, AGBL2, NREP, FAT4, TOX4, SCP2, SLC27A1, BRPF3, IMPACT, GOSR1, LRCH4, TXNRD3, FHIP2B, MS4A6A, TSLIG3B, HSD17B12, PHACTR4, KNDC1, NCAPG, INPP5A, CAPN13, NXN, YEATS2, SNX5, TRERF1, STK39, VPS50, ZNF25, NETO2, MLLT3, UBE2U, TOGARAM2, SHCBP1L, XRN1, ACE, LYRM7, ITGB1BP2, RIC8B, CAMTA2, LIPK, DOK2, EVPL, MAMDC4, UBR2, TBC1D2B, ZFR, PRPF40A, CNGA3, TENT5B, NBEAL2, MYO6, CALR, CASP10, CLEC4A, PPP4C, PLS1, RSRC2, DYNC1LI2, MAP6, UBE2T, XCR1, RNASET2, BMPR2, DCST1, GM2A, SLC66A3, ALLC, HACD3, PHF14, RNF20, PCOLCE, GTF3C4, FBXO6, LYST, ERBIN, FES, MYO18A, PELI3, RUSF1, MICU1, PLIN3, USP14, CRELD2, GRAMD1A, KCNH5, NELFCD, FAR1, MTTP, CCL11, VSX2, CHRNE, ITPKA, TRIM24, LTBP2, SOX2, CIDEA, XRN2, MCRS1, SLC28A2, FLT1, SNRNP200, CFAP69, JMJD1C, FEZ2, C2orf78, RPL3L, GPT, PFKFB4, LGALS3BP, SLC25A46, SIRAL2, PTS, FAAP100, ERCC2, NAGPA, USB1, DEFA1, DCTN1, HS3ST3A1, TNS3, STX2, INO80D, TLL2, PAM, EYA4, SYDE1, PLPPR4, TCAP, ALAS2, THRAP3, NTN5, RBFOX2, ASIC4, IK, A4GALT, SPTY2D1, PAWR, CBLN3, PLAUR, DLGAP4, TMEM131, MKRN2, DIO1, ACP3, MSS51, RAB1B, NDUFS2, BRMS1L, SOS1, TM7SF2, SLC2A10, NCAM1, DHCR7, DGLUCY, NUDCD3, FASN, SS18L2, PDIK1L, RPS6KA6, OSGIN2, CCR2, SCAF8, XRCC4, CDK18, PHOX2B, PIWIL3, ZNF236, CDC73, ACRBP, REXO1, UBTF, SAMD3, ABCG1, SRGAP3, PIBF1, CCDC146, PLSCR3, H1-8, TOGARAM1, OGFOD3, CDV3, PRG2, CFLAR, AMH, FLG, TCEA2, ITPK1, BICC1, MRI1, ATAD2, PKP4, RNASE6, WNK2, MRPS27, NSFL1C, CSRNP3, SLC32A1, HOMER2, SYCP1, GRIK3, EIF2B1, ERCC1, DTNB, BAZ1A, ZFHX3, CYTH3, SLC12A3, GANAB, PADI1, RSPO2, RELL2, ATP6V1C1, CD151, NPC1L1, ISM2, USP21, CAMSAP3, SLC1A7, WDTC1, SLC6A19, EPB42, STX1A, LRRCC1, ENG, BARHL2, RNASEH1, ROBO1, RBM4B, SYNGR4, ZNF691, C12orf76, YES1, MYLIP, TRHDE, SNX17, PDCD6IP, PRDX4, MBD3L3, SEMA4C, RIN1, WDR59, CFAP58, KCTD3, SERPINE1, C3, SENP6, ADAD2, ERCC6L2, MMP24, DENND1C, AKAP4, ZCCHC17, SMG8, IPO4, GTPBP4, KLK6, NUP133, ABRA, IDH2, TMEM120B, SIDT1, DNER, COPB2, CYP26A1, RGS7, APRT, LCN1, ZCRB1, TTC27, RFX6, PALB2, IRF2, LGI4, ATN1, ATP1A2, ISM1, WNT5B, CD4, DLG4, TMEM59, UQCRC2, DGCR2, DIPK1A, FCRL4, ATM, WDR90, TP73, RALGAPB, SERPINA5, GIGYF1, FBXW12, DNASE2, CST9, DLG5, CFAP126, MMP17, NOP56, KIF5B, DTX3L, TPCN2, AGGF1, NID1, AARS1, CLSTN2, ARC, GDI2, GALNT14, SLC39A4, ADGRB1, TAF10, ZBTB41, SH2D1B, EXOSC8, CTPS2, TMEM190, DGAT2L6, FYN, RGS8, PI16, FAM131B, MMRN1, ELMOD1, CDKN2D, SLC39A5, TMEM201, PPEF1, MBNL3, KIF11, LATS1, DPYSL4, CYP20A1, POGLUT1, FKBP5, NOL9, ZNF267, COL25A1, CDC14B, PTGS1, CSTF3, RASEF, WDR43, CMA1, ORC2, CPEB4, BRAT1, CACNA2D4, ZNF326, EIF2B2, TMCC2, ADARB2, PPP4R4, HSPA4L, MAPT, EEIG1, KRT78, WSB1, PHB2, ADAMTS19, SCTR, HTR5A, ARMC5, CHUK, RND2, MRPL3, TMEM82, ANKHD1, DOCK6, RAB11B, DENND1A, TPP2, DDB1, PEX11A, MRPS15, FBXO38, ZNF337, GPBP1, SSBP4, FCN2, CATSPER4, AARD, SH3PXD2B, PRRT3, CRTAM, C17orf67, CNTNAP5, SUN5, CDC14A, RCCD1, TKT, CDH12, TMUB1, KATNA1, GNMT, COPRS, MTMR3, CARMIL2, PTBP1, TAS1R3, ZNF16, NMS, U2SURP, LTBP3, DTWD1, ATP5PD, MYL11, DNAAF1, CTSW, CFAP300, MIPEP, CCDC24, FMNL3, LCORL, CD2BP2, TNFRSF21, ERLIN1, SLC3A2, DARS2, CHRNB1, SLC9A9, RAB39B, ZNF358, JAM2, HSF4, VWA3B, SLC6A17, CAD, GLDN, TCAF2, CMTM6, PCYT2, PDGFRL, KLHL4, WFDC9, SOX6, TPH2, CEP55, GOLGA2, FLRT1, TTC5, MTMR12, EEF1AKMT2, VPS33A, SPINK1, CCDC38, CARM1, LTBP4, MROH2A, SLC44A2, ROCK1, KBTBD2, FEM1B

Column: pone.0126736.s008.xlsx-close_species_set-Gene_Symbol; pone.0126736.s007.xlsx-close_species_set-Gene_Symbol
Caption: unreliable alignments. Details of the positive genes filtered by SP scoring are shown in **S7 Table**  Positive genes filtered by SP scoring.(XLSX)  Click here for additional data file
Genes (594): TTC5, NREP, ERLIN1, LIPK, SLC23A1, TKT, FBXO6, SPTY2D1, SEMA4G, GRAMD1A, CDK5R1, SLC1A7, STX2, COL1A1, ERBIN, RSPO2, ZNF326, DNER, KBTBD2, EEF1AKMT2, CYP26A1, NSFL1C, SSB, DCTN1, CALR, NMS, SCN10A, GPA33, CCL11, KCNH5, CEP55, KNDC1, TOGARAM2, DTNB, RAD54L2, RAB11FIP5, KIF5B, TMEM120B, ERCC6L2, JMJD1C, A4GALT, TXNRD3, APRT, SGK3, SASH3, TAF10, TTC27, WDR24, WDTC1, LCORL, IPO4, COPB2, SLC6A19, RASIP1, STK10, FGD5, ATG16L1, MTTP, PPP4R4, GPT, TP73, KLHL12, PLAA, MYO6, SOX6, WNK2, NCAM1, DOK2, GNMT, NDUFS2, DENND1C, CFAP69, FER, GPBP1, RGS7, ISM1, RELL2, AGBL2, MS4A12, CHUK, CBLN3, NLN, THOC2, MRPS15, CATSPERG, AARS1, FKBP4, NID1, VPS33A, CMA1, GARIN2, SLC6A6, AGTPBP1, PLIN3, TMEM94, COL23A1, XRN1, ANK2, TOX4, SLC6A17, TLL2, MBD3L3, H1-8, CHRNB1, SYNGR4, FAR1, LMNTD2, PLS1, PCYT2, ZFR, ADGRB1, FOXP2, MIPEP, TMEM131, RALGAPB, EVPL, PALB2, DENND1A, PRPF40A, MLIP, RAB1B, PHF14, RFX6, PPEF1, SH2D1B, BICC1, TMEM190, TBCK, GLP1R, VAMP3, MS4A6A, ALAS2, VPS50, ADAD2, INTS14, DPYSL4, BRAT1, ABRA, RGS8, CSRNP3, NUP133, MLLT3, GOSR1, TRPM5, TM7SF2, CHST6, PI16, DGCR2, TRA2A, PDE9A, MAMDC4, FCRL4, RND2, DOCK6, CIDEA, FYN, TMEM201, ELMOD1, SSBP4, CSTF3, BMPR2, FEM1B, RPS6KA6, TBC1D24, PFKFB4, CHRNA1, NTRK1, DHCR7, ISM2, SYNC, DNASE2, PDGFRL, ACP3, FLG, PKP4, CCR2, TPCN1, PLAUR, THRAP3, DLG4, MRI1, CTPS2, PHOX2B, CST9, CFAP126, PAM, SERPINE1, TGFBRAP1, RSRC2, PIWIL3, SMG8, KLK6, CLEC4A, TMCC2, ENG, RPL3L, PTPN6, BAZ1A, HOMER2, MYL11, PRG2, SYDE1, SCP2, STXBP2, MROH2A, RNASEH1, TMEM82, CARM1, CRELD2, CENPI, RBFOX2, ALAS1, CDV3, TRIM24, TCERG1, SLC2A10, MRPL3, CDK18, MCRS1, SLC43A2, DLGAP4, LPIN3, YEATS2, PUM3, KIF13A, RIN1, ATXN2L, CATSPER4, SLC27A1, LYST, ITPKA, SOS1, GANAB, WFDC9, UBR2, ZCCHC17, SUN5, PRDX4, RASGEF1A, GTPBP4, TNS3, SLC12A4, ERCC2, ROBO1, KLHL14, MAPK3, POGLUT1, IMPACT, VSX2, MRPS27, DIPK1A, ACRBP, SLC25A46, KATNA1, PPFIA1, PDCD6IP, AGAP2, BICD2, WIPI2, HSF4, PLSCR3, PRRT3, SPINK1, CPEB4, PLIN4, NCAPG, ITGA1, ATM, GTF3C4, CCDC24, FHIP2B, NETO2, RPRD2, MAP6, LGALS3BP, DTWD1, SCTR, NCF4, PDIK1L, STX1A, INPP5A, LGI4, TSLIG3B, EYA4, SERPINA5, EXOSC8, SLC12A3, ZNF267, WDR64, CAD, U2SURP, CNTNAP5, FLRT1, AMH, TRERF1, SENP6, OGDH, AMZ1, C12orf76, XRN2, CACNA2D4, ADAMTS18, MBTPS1, TPP2, PTGIR, RUSF1, PTBP1, DLG5, TYMS, SDHAF3, ADAMTS19, ABCC2, NTN5, CMTM6, ZSWIM5, KIF18A, PIBF1, HS3ST3A1, PLEKHH2, DGAT2, ZNF324, SRGAP3, BEND2, SEMA4C, VCL, GIT2, KLHL4, CYP20A1, CLSTN2, BRPF3, CD151, SLC66A3, IDH3B, FBXO38, MTMR12, DGLUCY, ZNF337, CARHSP1, MYO15A, CAMTA2, LRRCC1, ARG2, ZBTB41, ORC2, WDR90, SS18L2, STK39, ITGA4, ARC, TCAP, TNFRSF21, REXO1, RAB11B, SLC28A2, TAS1R3, ACE, PUSL1, CHRNA2, IDH2, ABCG1, SHCBP1L, HR, HSPA4L, GRIK3, MED24, UIMC1, WDR59, LCP2, FKBP5, SIDT1, CREBRF, GLDN, CDH12, STAB2, EFR3A, ZNF358, CAMSAP3, TCIRG1, TMUB1, GDI2, RASEF, CDC73, TRHDE, ATP5PD, SYCP1, MBNL3, CAPN13, PAWR, GOLGA2, PMFBP1, CDKN2D, AARD, GIGYF1, C3, LTBP4, MYLIP, EIF2B2, RBM4B, MYO18A, EYA1, NUDCD3, BRMS1L, CFAP58, SLC44A2, GJA9, ZNF236, PPP4C, ADARB2, RBM47, ASIC4, SNRNP200, OGFOD3, HACD3, SLC44A1, ZFHX3, SLC39A5, MUC7, NOP56, CNGA4, FLNC, MEF2D, EPB42, UBE2T, CT55, TMEM59, FBXW12, CDC14B, TPCN2, UBE2U, PTS, IK, PCOLCE, SAMD3, OSBPL6, ZCRB1, COL25A1, MICU1, MMP24, THNSL2, FAT4, TADA1, DTX3L, SMG1, LRCH4, YES1, PPM1D, ROCK1, LCN1, LTBP2, ARHGAP12, WDR45, TCEA2, ZNF691, C2orf78, SNX17, NOL9, COPRS, WDR43, DCST1, SMAP1, FEZ2, PCGF2, RCCD1, DIO1, TOGARAM1, VWA3B, CFLAR, KCTD3, ATAD2, DGAT2L6, ITGB1BP2, TENT5B, RNASET2, SDF2L1, DEFA1, SLC9A9, CRTAM, NXN, EEIG1, DYNC1LI2, USB1, SH3PXD2B, NUP205, OSGIN2, UBTF, PADI1, NELFCD, THUMPD1, JAM2, SLC32A1, TRIM34, ATP6V1C1, MKRN2, A2ML1, SLC9A8, BARHL2, PELI3, CAMKK2, UQCRC2, LTBP3, ERCC1, IKBKE, NAGPA, SIRAL2, SLC39A4, ALLC, CHRNG, MTMR3, SNX5, NBEAL2, MSS51, ITGB4, CASP10, KATNAL1, KCTD2, SELENON, HTR5A, CD4, EIF2B1, ZNF16, RHBDF2, CARMIL2, ZC3H12A, CFAP300, RAB39B, DARS2, UCKL1, INO80D, ZMYM2, ATN1, XRCC4, RNF20, RNASE6, HMGXB3, DDB1, PHB2, DNAAF1, ARMC5, MMRN1, ITPK1, PEX11A, SOX2, IRF2, LYRM7, USP14, MAPT, ZNF283, KRT78, FASN, SCAF8, KIF11, C17orf67, HIP1R, CNGA3, TCAF2, TRMT2A, MMP17, CYTH3, FCN2, GALNT14, TBC1D2B, AGGF1, BRAP, ZNF25, CCDC38, CTSW, LATS1, TPH2, FAAP100, GM2A, AFG3L2, USP21, WNT5B, WSB1, RIC8B, FMNL3, CD2BP2, FAM131B, SLC3A2, FES, FLT1, XCR1, PHACTR4, BAIAP3, UPF3B, HSD17B12, ANKHD1, AKAP4, NPC1L1, ATP1A2, PTGS1, SMARCAD1, CHRNE, CDC14A

Column: pone.0126736.s002.xlsx-results-Gene_Symbol
Caption: NCBI. Detailed information on the cDNA sequences used in this study are listed in **S1 Table**  Positive sites mapped with the corresponding cDNA sequences.(XLSX)  Click here for additional data file
Genes (87): IDH2, GLIPR1, KBTBD2, XRN2, SNX5, MICU1, TCEAL8, DHCR7, CGA, ASIC4, ATP6V1C1, ENG, WAC, LRCH4, ERLIN1, ZNF326, PLS1, PLIN3, PPP4C, NELFCD, DHDH, DDB1, NCAPG, THRAP3, CD151, SACM1L, BAZ1A, SMC4, CHRNA1, SERPINA5, DARS2, DIPK1A, PHACTR4, RAB1B, TMEM59, MIPEP, INVS, PLEK, IRF2, RBM47, LYRM7, PCYT2, WSB1, COPB2, WDR45, IK, FCN2, TP73, TADA1, DNAH1, CD2BP2, CMTM6, VPS33A, SMARCAD1, IDH3B, EEF1AKMT2, CD4, SLC44A2, MBTPS1, NOP56, PFKFB4, TMCC2, OGDH, SLC43A2, NID2, ZFR, SSB, MRPS27, TOMM6, STXBP3, PPP4R3B, ALAS1, RRP8, MTMR12, TOX4, ALB, SNX25, AARS1, GALK2, GOLGA2, UQCRC2, LGALS3BP, PRRT3, ANO6, SWI5, STRN3, GALNT14
